Paper: PMC4951244
Gene lists read by software from the paper's tables and supplementary files (Rummagene). Names were converted to human gene symbols, whatever the organism studied; row order is not kept.

Column: oncotarget-07-17711.nxml--Good_prognosis
Caption: genes harboring them. The average number of mutated genes per sample was 83 (range: 2-**1**)  Recurrently and exclusively mutated genesGeneDNHD1PCDH17USH2AADCY2ATP1B1CADELFN1ERP27ESR1F7ITIH1LHX5NFATC1NOTCH3PTPRSPoor prognosisCSMD1BRAFCACNA1GCCDC168DPYDDSCAML1NRG1PAPPA2POLEROBO2SLITRK5SPTA1
Genes (27): ADCY2 ATP1B1 BRAF CACNA1G CAD CSMD1 DNHD1 DPYD DSCAML1 ELFN1 ERP27 ESR1 F7 ITIH1 LHX5 LRTM3 NFATC1 NOTCH3 NRG1 PAPPA2 PCDH17 POLE PTPRS ROBO2 SLITRK5 SPTA1 USH2A
